Paper: PMC5896562 (part 30 of 67)
Gene lists read by software from the paper's tables and supplementary files (Rummagene). Names were converted to human gene symbols, whatever the organism studied; row order is not kept.

Column: NIHMS882515-supplement-Supp_Table_4.xlsx-GSEA_Genesets_Analyzed-COX6C
Caption: to annotate differentially enriched biological pathways (Fig. 2b, c, Extended Data Fig. 4, and **Supplementary Table 4a–f**)
Genes (1145): AATF, ABCE1, ABCF1, ABHD2, ABHD6, ABRAXAS1, ACAA1, ACAD8, ACOT2, ACP6, ACSF2, ACSL1, ACVR1, ACVR1B, ACVR2B, ADA, ADAM10, ADAM12, ADAM19, ADAMTS1, ADAMTS12, ADGRA3, ADGRG6, ADM, ADO, ADRA1A, AFF1, AFG2B, AHNAK, AHNAK2, AHSA1, AKAP1, AKAP12, AKAP8, AKAP9, AKR1B1, AKT1S1, ALDH3A1, ALDOA, AMD1, AMMECR1, AMOT, AMOTL2, ANAPC5, ANKS1A, ANP32B, ANXA1, AP1M1, APBB2, APIP, APOBEC3C, APOBEC3F, APOE, APOM, APRT, APTX, ARHGAP27, ARHGAP32, ARHGAP4, ARHGAP5, ARHGEF10, ARHGEF12, ARID4B, ARL4A, ARMC9, ARPC1B, ARPC5, ARPC5L, ARSB, ASH2L, ASNS, ASPM, ASS1, ASTN2, ASXL2, ATF3, ATG4A, ATP1A1, ATP2A1, ATP5F1C, ATP5F1D, ATP5PF, ATP6AP1, ATP6V0A1, ATP6V0E1, ATP6V0E2, ATP6V1F, ATP7A, ATRAID, ATRX, ATXN7, AZGP1, B4GALT5, B9D2, BABAM2, BCAR3, BCAS3, BCAS4, BCKDHA, BDH1, BEND3, BHLHE40, BICD2, BID, BIK, BIRC5, BKGD, BLMH, BLOC1S1, BNIP1, BNIP2, BNIP3, BNIP3L, BOP1, BRD3, BRI3, BST2, BTG1, BTG2, BTG3, BUB1B, BUB3, C17orf75, C18orf54, C1QTNF3, C2CD2, C2orf76, CACNB2, CACYBP, CADM1, CALM1, CALM2, CALR, CAMKV, CAPN5, CAPN7, CAPZA1, CARS1, CASP3, CAT, CATSPER2, CBFB, CBL, CBR1, CBX4, CBX5, CBY1, CCAR1, CCAR2, CCDC171, CCDC28B, CCNA2, CCND1, CCND3, CCNE1, CCNO, CD151, CD55, CD70, CD74, CDC27, CDC34, CDC40, CDC42, CDC42BPA, CDC42SE1, CDC7, CDCA8, CDH3, CDK1, CDK13, CDK14, CDK19, CDK5RAP1, CDK5RAP3, CDK6, CDKN1C, CDKN2C, CDKN3, CDT1, CDV3, CEBPD, CEBPG, CELF1, CELSR2, CENPE, CENPM, CENPO, CEP55, CEP57, CERK, CERS2, CERS6, CFAP298, CHD2, CHIC1, CHN1, CHRM1, CHRNA10, CHRNA5, CHST12, CHSY1, CHUK, CIPC, CITED2, CKS2, CLASP2, CLDN12, CLK2, CLOCK, CLPTM1, CMIP, CNIH1, CNIH2, CNN3, CNPY4, COBL, COCH, COL12A1, COL3A1, COPE, COPZ2, CORO2A, CORO2B, COTL1, COX17, COX19, COX6A1, COX7B, CPNE3, CPXM1, CRABP1, CRABP2, CREBBP, CREG1, CRLS1, CRYAB, CSRP2, CTBP1, CTBP2, CTDSP2, CTNNB1, CTTN, CUL1, CUL4B, CUX1, CYB5A, CYP27B1, CYP2R1, CYTH2, DAZAP1, DBF4, DBP, DCLRE1B, DCTD, DDIT4, DDR1, DDX10, DDX21, DDX39A, DDX51, DECR1, DENR, DFFA, DGUOK, DHCR24, DHX40, DIAPH3, DKC1, DLGAP5, DMD, DMPK, DNAAF10, DNAJB1, DNAJB9, DNAJC13, DNAJC7, DNM1, DNM2, DNM3, DNMT3A, DOCK5, DOLPP1, DPM1, DPM2, DPY19L1, DPYSL5, DRAM2, DSC2, DST, DSTN, DUSP1, DYNLL1, E2F1, E2F5, E2F8, EBNA1BP2, ECH1, ECM1, EDEM1, EEA1, EFHD2, EFNB2, EFNB3, EGR1, EIF1, EIF1AD, EIF2B1, EIF3C, EIF3K, EIF4A1, EIF4A3, EIF4B, ELF1, ELOVL4, ELP1, ENTPD4, EP300, EPB41L4A, EPDR1, EPS8, ERBB2, ESPL1, ETF1, ETHE1, ETNK1, ETS1, ETS2, ETV1, EXOC5, EXOSC5, EXOSC7, EXOSC8, EXTL3, F3, FA2H, FABP5, FABP7, FADS2, FAM107B, FAM3C, FAM89A, FARP1, FASN, FBLN1, FBN2, FBP1, FCRLA, FEN1, FGD6, FGF2, FGFR2, FGFR3, FGFR4, FHL1, FKBP5, FLNA, FMR1, FNBP1, FOLH1, FREM2, FRMD5, FRMD8, FRMPD1, FUT4, FYB1, FYN, FZD5, G6PD, GAA, GABARAP, GALK1, GALNT12, GALNT3, GAMT, GAS7, GATAD2A, GCAT, GCH1, GCLM, GEMIN2, GEMIN7, GFPT1, GJC2, GLRB, GLRX3, GLS, GMPR, GNAL, GNAS, GNG5, GNG7, GNS, GOLGA4, GOT1, GPC1, GPC3, GPCPD1, GPI, GPM6B, GPR17, GRAMD4, GRK2, GRSF1, GSK3B, GSPT1, GSR, GSS, GSTA4, GSTCD, GSTP1, GTF2A1, GTF2F1, GTF2H4, GUCD1, GYG1, H2AC6, H2BC9, H3-3B, H3C12, HAPLN1, HAT1, HBD, HBEGF, HDAC2, HDAC3, HDAC7, HERPUD1, HES1, HEXA, HEXIM1, HEXIM2, HIP1R, HIPK2, HIRIP3, HIVEP2, HLA-DMA, HLA-F, HMGCR, HMMR, HMOX1, HNRNPA2B1, HOMER2, HOXA13, HOXB13, HPCAL1, HS2ST1, HSD17B11, HSF4, HSPA2, HSPA5, HYCC1, IARS1, ID2, ID3, IDI1, IDS, IFI16, IFI30, IFI35, IFI44, IFIH1, IFIT3, IFRD1, IL12RB2, IL20RB, ING2, ING5, INHA, INTS11, IPO9, IQGAP1, IRAK2, IRF9, IRS1, IRX5, ISCU, ISG20, IST1, ITGA2, ITGAV, ITGB1, ITGB8, ITPRID2, JAK2, JUN, KALRN, KAT2B, KCMF1, KCNC4, KCNN4, KCTD3, KDELR3, KDM5C, KIF15, KIF1B, KIF2C, KIF3B, KIFC1, KLF6, KLF7, KLHL24, KMO, KPNA2, KPNA4, LAMP1, LARP7, LATS1, LCP1, LDLR, LEF1, LEPR, LHPP, LIF, LIMA1, LIPA, LPAR1, LPCAT1, LPXN, LRRFIP1, LTBP1, LTBR, LUC7L3, LUZP1, LYN, LYPD6, LYRM7, MACO1, MACROD1, MAD2L1, MAD2L1BP, MAL, MALT1, MAN2C1, MAOA, MAP2K5, MAP3K12, MAP3K20, MAPK10, MAPK11, MAPK3, MAPKAP1, MAPRE1, MBD6, MBNL1, MBP, MCM3, MCM4, MECR, MED21, MEF2C, MEF2D, MEIS1, MFGE8, MFSD1, MFSD6, MGAT1, MGST2, MIF4GD, MIS18BP1, MKI67, MKNK2, MMP17, MNAT1, MPC2, MPHOSPH10, MPHOSPH9, MPPED2, MRPL10, MRPL18, MRPL21, MRPL35, MRPS11, MSI2, MSL3, MSMO1, MSN, MSRA, MSRB3, MTF2, MTMR3, MTRES1, MTSS1, MTX3, MUTYH, MVK, MXI1, MYBL1, MYC, MYH10, MYL12B, MYO16, MYO9B, NAA10, NAA50, NAB2, NADSYN1, NAP1L1, NAP1L4, NAPG, NASP, NAV2, NCAPH, NCKIPSD, NCOA1, NCS1, NDFIP1, NDRG1, NDUFA10, NDUFA13, NDUFA8, NDUFA9, NDUFS3, NDUFS7, NECAB3, NECAP2, NEK2, NEK6, NEK8, NELFE, NEMP1, NEU3, NF1, NFASC, NFATC3, NFE2L3, NFIB, NGDN, NGFR, NHERF2, NHSL3, NIM1K, NISCH, NKX3-1, NME1, NME4, NMT2, NNT, NOD1, NOD2, NPAS3, NPM3, NR4A2, NR5A2, NRF1, NRIP1, NRP2, NRTN, NSD1, NSG1, NSMCE2, NT5E, NUDCD3, NUF2, NUP35, OGA, OGDHL, OLA1, OR5J2, ORC4, ORC5, OSGEPL1, OXCT1, P2RX4, P2RX5, P4HA1, P4HA2, PAIP1, PAIP2, PAK4, PAM, PARD6A, PARN, PARP12, PASK, PATZ1, PAX8, PBK, PBX1, PCCA, PCDH1, PCID2, PCYOX1L, PDE4B, PDE4C, PDGFA, PDGFC, PDLIM3, PDS5B, PES1, PEX1, PEX16, PEX19, PFKP, PGAM1, PGF, PGK1, PGM3, PHACTR1, PHB2, PHF5A, PHIP, PHLDA2, PHYH, PI4K2B, PIGB, PIGH, PIGW, PIK3AP1, PIK3CB, PIK3CD, PIK3R1, PIM1, PKD2, PKN1, PLA2G15, PLA2G3, PLAAT4, PLBD1, PLCB1, PLCD1, PLEKHA1, PLIN2, PLK1, PLP2, PLPP1, PLPP3, PLXNB2, PMAIP1, PML, PNKD, PNP, POLA1, POLA2, POLD1, POLD3, POLD4, POLR1D, POLR2A, POLR2C, POLR2G, POLR2I, POMT1, POP4, POSTN, PPM1K, PPOX, PPP1R12B, PPP1R14B, PPP1R15A, PPP1R2, PPP1R3C, PPP2CA, PPP2CB, PPP2R5E, PPP3CA, PPT2, PRC1, PRDX1, PREP, PREPL, PRKACB, PRKAR1B, PRKAR2B, PRKCA, PRKCD, PRORP, PRPF6, PRPS2, PRR16, PRTFDC1, PSAT1, PSEN2, PSMA1, PSMA2, PSMA6, PSMB3, PSMB9, PSMC5, PSMD10, PSMD11, PSMD12, PSMD7, PSME1, PSME2, PSME4, PSMF1, PTCH1, PTGFRN, PTOV1, PTPN13, PTPN18, PTPN3, PTPRD, PTPRM, PUF60, PVR, QKI, R3HDM1, RAB26, RAB5A, RACK1, RAD23A, RAD51, RAD51AP1, RAD54L, RAF1, RAI14, RALGAPA2, RANBP9, RAP1GAP, RAPGEF2, RASA1, RB1, RBM19, RBSN, RCAN1, RDH10, RECQL, REL, RELA, RESF1, RETREG1, RFC2, RGS10, RHOB, RHOT1, RIPK2, RIPOR1, RNF34, RNF7, ROCK1, RPA1, RPA3, RPF2, RPL13, RPL18, RPL22, RPL23, RPL31, RPL36, RPL38, RPS10, RPS13, RPS14, RPS19, RPS21, RPS24, RPS27, RPS27A, RPS6KA3, RPS6KA5, RPS6KB2, RPS7, RRAS, RRM2, RRP12, RSRC2, RUFY1, RUVBL1, S100B, SAP30, SC5D, SCD, SCRIB, SCRN1, SDAD1, SDC1, SDF2L1, SDHAF3, SEC61B, SEL1L, SELL, SENP3, SENP8, SEPHS1, SEPHS2, SERP1, SERPINA3, SERPINF1, SERPINH1, SERTAD1, SESTD1, SETDB1, SF3A2, SF3B1, SFPQ, SFRP2, SFXN1, SGCD, SGCE, SGPP1, SH3BP2, SH3GLB1, SHC1, SHMT2, SHROOM2, SHROOM4, SIAH2, SIK2, SIK3, SIRT3, SKIL, SKP2, SLC12A4, SLC16A1, SLC22A23, SLC25A11, SLC25A12, SLC25A15, SLC25A38, SLC25A4, SLC27A3, SLC29A3, SLC2A3, SLC35B1, SLC39A14, SLC3A2, SLC43A3, SLC61A1, SLC7A11, SLF2, SLPI, SLX4IP, SMAD3, SMAD4, SMARCA4, SMARCC1, SMC1A, SMIM15, SMURF1, SNAP23, SNRPD1, SNRPE, SNRPF, SNX24, SNX3, SOCS3, SOD1, SON, SORBS1, SORBS3, SOX2, SOX6, SPARC, SPART, SPATA13, SPHK1, SPP1, SPRY1, SQSTM1, SRF, SRSF1, SRSF7, SSB, ST13, ST6GALNAC3, STAG2, STAM2, STARD13, STC1, STIM1, STK11, STK17A, STK17B, STRADA, STS, SUDS3, SUGP1, SYNGR2, SYNJ2, TAF1A, TAF1C, TAF1L, TAF4B, TAF5, TAP1, TAP2, TARS1, TBK1, TBL2, TBP, TBPL1, TCEAL1, TCF3, TCF7L1, TCFL5, TCIRG1, TEF, TF, TFAM, TFAP4, TFB1M, TFDP2, TFRC, TGFA, TGFB2, TGIF2, THRA, TIMM10, TIMM17A, TIMM17B, TIMM50, TIMM9, TIPIN, TK1, TK2, TKFC, TLE2, TLR2, TM7SF3, TMBIM6, TMC6, TMCO1, TMED10, TMEM101, TMEM132A, TMEM143, TMEM14A, TMEM14B, TMEM154, TMEM158, TMEM185B, TMEM216, TMEM222, TMEM243, TMEM248, TMEM33, TMEM64, TMT1A, TNFAIP3, TNFRSF10B, TNFRSF21, TNFSF12, TNKS, TOM1L1, TOM1L2, TOMM20, TOMM70, TOP2A, TOR1A, TOR1B, TOR3A, TP53, TP53INP2, TPD52, TPM3, TPM4, TRAF4, TRAF6, TRAK1, TRAM2, TRAPPC8, TRIB2, TRIB3, TRIM23, TRIM36, TRIM45, TRIM47, TRIP6, TRMT6, TRPS1, TSC1, TSC2, TSC22D1, TSPAN31, TTLL12, TTLL5, TUBA8, TUBB2A, TUBB3, TUBGCP6, TXNDC5, TXNIP, TYMS, TYR, U2AF2, UBE2C, UBE2D3, UBE2G1, UBE2H, UBE2I, UBE2K, UBE2N, UBE2QL1, UBE2S, UBE3A, UBE3C, UBXN1, UCP3, UFD1, UGDH, UGP2, UMPS, UNC50, UNG, UPP1, UQCR11, UQCRH, USO1, USP11, USP43, VAT1, VBP1, VDAC3, VEGFA, WASL, WDR45, WDR81, WDR91, WIPF1, WLS, XPO4, YBX1, YKT6, YPEL5, YTHDC1, YWHAB, YWHAH, ZFAND3, ZFAND5, ZFPL1, ZFR, ZFYVE9, ZIC1, ZKSCAN1, ZMAT2, ZMYND10, ZNF107, ZNF112, ZNF135, ZNF185, ZNF213, ZNF22, ZNF266, ZNF281, ZNF322, ZNF436, ZNF536, ZNF592, ZNF627, ZNF638, ZNF85, ZNFX1, ZW10

Column: NIHMS882515-supplement-Supp_Table_4.xlsx-GSEA_Genesets_Analyzed-CYC1
Caption: to annotate differentially enriched biological pathways (Fig. 2b, c, Extended Data Fig. 4, and **Supplementary Table 4a–f**)
Genes (1143): ABAT, ABCB6, ABCC1, ABCF1, ABCF2, ABI1, ABL1, ACADM, ACO1, ACOT1, ACP1, ACSBG1, ACSL1, ACTG2, ADAM10, ADAM12, ADAMTS13, ADGRA3, ADH5, ADK, AGFG1, AGGF1, AGO2, AGRN, AHR, AIFM1, AIMP1, AKAP1, AKAP13, AKR1A1, AKR1B1, ALDH18A1, ALDH3A1, ALDOA, ALKBH4, ALMS1, ALX1, AMIGO1, AMIGO2, ANAPC2, ANAPC5, ANAPC7, ANG, ANGEL2, ANK3, ANKRD6, ANP32E, ANXA1, AP1S3, AP3S1, AP4S1, AP5S1, APBA1, APBB2, APH1B, APOBEC3C, APOL6, ARF4, ARFGEF2, ARFIP1, ARHGAP18, ARHGAP20, ARHGDIA, ARHGEF17, ARHGEF6, ARL2, ARMC6, ARPC3, ASB13, ASPSCR1, ASS1, ATF4, ATF7IP, ATG14, ATM, ATP11B, ATP23, ATP5F1E, ATP5MC2, ATP6V0A4, ATP6V1C1, ATXN1, AURKB, AUTS2, AVPI1, B3GAT3, BAD, BAG1, BAHD1, BAMBI, BBC3, BBS7, BCAS2, BCAS3, BCKDHB, BCKDK, BCL2, BCL6, BIRC2, BLM, BLMH, BLVRA, BMS1, BNIP2, BPGM, BPNT2, BRCA1, BRD3, BRD7, BRD8, BTD, BTG3, BUB1, BUB3, C1orf54, C2CD2L, CA12, CA2, CAB39, CACNB1, CACNB3, CALM1, CALM2, CALML4, CAMK2G, CAMSAP1, CAND2, CAPN3, CASC3, CASP8, CASP9, CATSPER2, CAV2, CCDC9, CCN2, CCND1, CCND3, CCNG2, CCNH, CCNL2, CCS, CCT6A, CCT7, CD151, CD302, CDC25A, CDC26, CDC42BPA, CDC6, CDC7, CDCA3, CDCA5, CDH1, CDK1, CDK7, CDKN1A, CDKN2A, CDKN2D, CDKN3, CDS1, CEBPD, CECR2, CENPA, CENPU, CEP250, CEP43, CEP44, CEP57, CETN3, CFAP20, CFLAR, CHAC1, CHAF1B, CHD1, CHEK1, CHMP6, CHST11, CHST2, CIT, CKAP2L, CKAP5, CKLF, CLASP2, CLCN3, CLDN12, CLGN, CLMB, CLN3, CLN8, CLOCK, CMTM3, CNNM4, CNST, COA5, COL11A1, COL15A1, COL16A1, COL4A5, COPZ2, COX5A, COX5B, COX7A2L, CPNE7, CRABP1, CRADD, CREB5, CREBBP, CRTAP, CRY1, CSE1L, CSF1, CSNK1A1, CSPG4, CSTF1, CTSH, CTSO, CWC15, CXCR4, CYB5A, CYB5R3, CYP1B1, CYP26B1, CYTH3, DAB2, DAD1, DAP, DBI, DCAF13, DCAF7, DCXR, DDAH1, DDX3X, DDX46, DEGS1, DEPDC5, DGKD, DHCR24, DHCR7, DHRS1, DHRS2, DLD, DLG3, DLG5, DLGAP4, DNAI3, DNAJB4, DNAJC2, DNAJC27, DNAJC3, DNM1, DOCK10, DPH2, DPM1, DR1, DRC9, DSC2, DSTN, DTNA, DUSP6, DVL3, DYNC1H1, DYNC2LI1, DYNLL1, DYNLL2, DYRK1A, E2F3, E2F8, EAF1, ECT2, EDEM1, EEF2K, EEIG2, EFNA4, EFNB1, EFNB2, EGLN3, EID1, EIF1B, EIF2AK2, EIF2B1, EIF2S3, EIF4A3, EIF4E, EIF4EBP1, EIF4EBP2, ELAC1, ELK1, ELOC, EMC9, ENO1, ENPP1, ENPP2, EPDR1, EPHA2, EPN1, ERAP1, ERBB2, ERBB3, ERCC1, ERCC2, ERCC3, ERCC8, ETFB, EVL, EXOC3, EXOSC3, EXTL3, EZH2, EZR, F12, FADD, FAIM2, FAM114A1, FAM120AOS, FAM162A, FAM3A, FAM78A, FAR2, FARS2, FAU, FBN1, FBXW2, FCGR2A, FCHSD2, FEM1B, FEZ2, FGF12, FGF2, FGF7, FHL1, FHL2, FKBP4, FLNA, FLNB, FN1, FNBP1L, FNDC3A, FOSB, FOXO1, FST, FUCA1, FUT8, FXR1, FXYD3, FYN, FZD2, FZD5, FZD8, G3BP1, G6PC3, GABBR1, GAD1, GADD45A, GADD45B, GALE, GAR1, GAREM1, GATM, GBP1, GCH1, GCNT1, GEM, GFER, GIMAP5, GINS1, GINS2, GJB1, GJB2, GLB1, GLMN, GLMP, GLRB, GLUD2, GM2A, GNAI1, GNAQ, GNAS, GNB1, GNB2, GNB3, GNG7, GOT2, GPAA1, GPAT4, GPATCH2, GPC1, GPR17, GPS2, GPX3, GRAMD2A, GRN, GSDME, GSPT2, GSR, GSTA4, GSTT1, GTF2E2, GTF2F2, GTF3A, GTPBP1, H1-10, H1-2, H2AC13, H2AC16, H2BC17, H3C10, H4C3, HAGHL, HAT1, HBP1, HBQ1, HCCS, HDAC1, HDAC2, HDAC7, HDAC9, HDIP1, HEBP1, HEG1, HERC4, HEXB, HIKESHI, HIPK3, HK1, HLA-A, HMGB2, HMGXB4, HNRNPM, HNRNPR, HS6ST1, HSF2, HSP90AB1, HTT, ID1, ID3, IDS, IDUA, IFI16, IFIH1, IFIT1, IFITM3, IFT38, IGF2R, IGSF3, IKBKB, IKBKE, IL11RA, IL16, IL18BP, IL1RAP, IL27RA, IL4R, ILF3, IMMT, ING2, INPP4B, INPP5A, INSIG1, INTS6L, IPO5, IPO7, IQCK, IQGAP1, IRAK1, ISG15, ISL2, IST1, ISYNA1, ITGA4, ITGB1, ITGB3, ITM2B, JAK1, JAK2, JMJD6, JMY, KANK1, KBTBD11, KCTD12, KDELR1, KDM1A, KDSR, KHSRP, KIF20B, KIF21B, KIF3C, KLC4, KLF4, KLF6, KLHL2, KLHL22, KLHL23, KLK6, KPNA3, KRIT1, KRT18, LACTB, LAMA4, LAMP1, LAP3, LAPTM4B, LAPTM5, LATS2, LBR, LCAT, LDHA, LDHB, LDLR, LHFPL2, LHX6, LIMA1, LIMCH1, LINS1, LLPH, LMO7, LMTK2, LNPEP, LPAR1, LPL, LRP1, LRP5, LSM1, LSM2, LUC7L, LYAR, LYN, LZTFL1, MACF1, MACIR, MACROH2A1, MAGED2, MANSC1, MAP1A, MAP2K2, MAP3K12, MAP4K4, MAPK11, MAPK14, MAPKAPK3, MAPT, MARCKSL1, MASTL, MB21D2, MBD1, MBD4, MBP, MC1R, MCM10, MCM3, MDM2, MECOM, MED1, MED21, MED23, MEPCE, MEST, MEX3A, MGP, MID1, MIF, MKNK1, MKNK2, MLEC, MMP2, MOCOS, MOCS1, MPZL1, MRPL32, MRPL46, MRPL55, MRPS11, MRPS24, MSH2, MSMO1, MSTO1, MT1A, MTERF3, MTHFD1, MTHFD2, MX1, MXD4, MYADM, MYC, MYCL, MYD88, MYL12B, MYLK, MYO10, MYO16, MYOT, NAA15, NAA38, NACC2, NBN, NBR1, NCAPD2, NCAPH, NCK1, NCOA4, NCOR2, NDEL1, NDFIP1, NDFIP2, NDRG1, NDST1, NDUFA13, NDUFA7, NDUFAB1, NDUFB8, NDUFS4, NDUFS6, NEGR1, NEK6, NEMF, NF1, NFATC1, NFIB, NFIL3, NFKBIA, NID2, NIPAL4, NIPBL, NISCH, NLK, NMB, NME7, NOD2, NOL3, NOL8, NOLC1, NOP2, NOP58, NOTCH3, NOTCH4, NR2F1, NR4A1, NRAS, NRDC, NRIP1, NRP1, NSD1, NSDHL, NSL1, NSMCE3, NT5E, NUBP1, NUCB2, NUP85, NUP88, OCEL1, OCIAD1, ORC5, OSBPL1A, OSBPL7, OSBPL8, P2RX4, P2RX7, P4HA2, PARP14, PARVB, PBK, PBRM1, PBX2, PBX3, PCCA, PCCB, PCDHGC4, PCLAF, PCMTD1, PCMTD2, PCYT2, PDCD1LG2, PDCD2L, PDE4DIP, PDE8A, PDHX, PDIA5, PDK1, PDLIM5, PDPN, PDXP, PEBP1, PER3, PERP, PEX14, PEX6, PFDN1, PFKFB3, PFKL, PFKM, PGLS, PHF13, PHF2, PHGDH, PHKA2, PHLDB1, PHTF1, PHYH, PIAS3, PIDD1, PIGO, PIK3C2A, PIK3CD, PIK3R1, PIK3R2, PIK3R3, PIM3, PIR, PKN1, PLAAT3, PLAT, PLAUR, PLCB3, PLEK2, PLEKHG5, PLK2, PLK4, PLOD1, PLP2, PLPP7, PLS1, PLXND1, PMAIP1, PML, PNISR, PNPLA8, PNRC1, PODXL, POLA1, POLE, POLR2D, POLR2H, POLR2J, POLR3D, POU3F2, PPARD, PPARGC1A, PPIF, PPP1R15A, PPP1R2, PPP1R8, PPP2CA, PPP2R1A, PPP2R1B, PPP2R5B, PPP3CA, PPP3R1, PRC1, PRDX2, PRIM2, PRKAB1, PRKACB, PRKAR2A, PRKCD, PRKRA, PROCR, PRPF18, PRPF40B, PRPF6, PRR13, PSEN1, PSMA2, PSMA4, PSMA7, PSMB10, PSMB4, PSMC1, PSMC3, PSMC6, PSMD11, PSMD12, PSMD13, PSMD8, PSMD9, PSME3, PTK2, PTMA, PTP4A3, PTPRD, PTPRE, PTPRJ, PTPRS, PTPRZ1, PTS, PTTG1IP, PXN, PYGO2, QKI, RAB14, RAB1A, RAB31, RAB35, RAB39B, RAB3A, RAB5C, RABGAP1L, RABL2A, RABL6, RAD1, RAD21, RAD23B, RAD50, RAD54L, RALGAPA2, RANBP2, RAPGEF1, RAPGEF4, RASA1, RASAL2, RASSF2, RBBP4, RBSN, RDH10, REL, RELA, REPS2, REX1BD, RFC2, RFC3, RFFL, RFLNB, RFXANK, RGS12, RGS16, RHOT2, RIF1, RIPK4, RLF, RND1, RND3, RNF114, RNPC3, ROMO1, RPA1, RPA2, RPA4, RPGR, RPIA, RPL27, RPL29, RPL30, RPL32, RPL35A, RPL37, RPL39, RPLP0, RPS14, RPS15, RPS24, RPS25, RPS27A, RPS3, RPS6KA3, RPS6KA5, RPS6KB2, RPS8, RRAS2, RTF2, RTL8A, RTN4, RUNX1, RUSC1, RWDD3, S100A10, S100A4, S100B, SAC3D1, SACS, SALL1, SANBR, SAR1A, SCD, SCN1B, SCO2, SDC4, SDHAF3, SEC14L2, SEL1L, SEL1L3, SELENOP, SELENOS, SEMA3A, SERBP1, SERINC3, SERPINA3, SERPINA5, SERPINE2, SESN1, SESN3, SFRP1, SGK1, SGSH, SH3BGRL2, SH3GL3, SHC1, SHC4, SHCBP1, SHMT2, SHROOM4, SHTN1, SIAH1, SIAH2, SIN3A, SIPA1L1, SIPA1L2, SIRT3, SKAP2, SKP1, SLAIN1, SLC12A6, SLC16A1, SLC16A6, SLC19A1, SLC1A1, SLC1A5, SLC25A15, SLC26A2, SLC27A1, SLC27A5, SLC29A1, SLC2A4, SLC30A1, SLC31A2, SLC35A3, SLC35E2B, SLC35F2, SLC35F6, SLC39A14, SLC41A2, SLC43A1, SLC4A11, SLC7A11, SLC7A6OS, SLCO5A1, SLX4IP, SMAD3, SMAD5, SMC1A, SMG9, SMPD4, SMS, SNAP23, SNRK, SOCS2, SOCS5, SOD1, SORBS1, SOX4, SOX5, SP140L, SPAG5, SPC25, SPCS1, SPON1, SPOPL, SPRY2, SPTBN1, SPTSSA, SQSTM1, SREBF1, SRGAP3, SRGN, SRPK1, SRPK2, SRPRA, SRPRB, SRSF1, SRSF11, SRSF7, SRXN1, SSRP1, ST13, ST3GAL1, ST6GALNAC4, STAP2, STARD13, STAT1, STIP1, STMN1, STOM, STOML2, STX1A, SUMO1, SUPT6H, SURF2, SUZ12, SYNJ2, TAF1A, TAF5, TAF6, TAF7, TAGLN2, TAL2, TANC2, TARBP2, TATDN2, TBKBP1, TBPL1, TCAF1, TCEA1, TCF3, TCN2, TCP1, TESK1, TEX2, TEX261, TF, TFAP2A, TFCP2L1, TFDP1, TFDP2, TFPI2, TFRC, TGFA, TGFB2, TGFBR2, THBS1, TIAM1, TIMM13, TIMM17B, TIMM23, TIMP1, TK1, TKFC, TLE3, TLN1, TMED5, TMEM116, TMEM144, TMEM14A, TMEM268, TMEM44, TMSB4X, TMT1A, TNFAIP6, TNFRSF12A, TNFSF10, TNFSF12, TNFSF9, TNNI3, TNRC6B, TNS3, TOB2, TOMM34, TOMM40, TOP2A, TP53, TP53I11, TP73, TPCN1, TPMT, TPP1, TPRKB, TRADD, TRAFD1, TRIB1, TRIM23, TRIM24, TRIM52, TRIP13, TRMT1, TRMT6, TRPS1, TSC1, TSC22D1, TTC5, TUBB4A, TUSC3, TXN, TXNDC5, TYR, U2SURP, UBA52, UBB, UBE2A, UBE2C, UBE2D1, UBE2E3, UBE2G2, UBE2M, UBE2N, UBE3A, UBFD1, UBXN8, UCN, UCP3, UFM1, UGP2, UGT8, ULK1, UNC119, UPF1, UQCRB, UQCRC1, USF2, USP35, UTP11, VAMP4, VCF1, VDAC1, VEGFA, VEZF1, VPS28, VPS50, VRK1, WASF2, WASL, WDR44, WDR46, WDSUB1, WFS1, WLS, WSB1, WWC1, WWC3, YES1, YJU2, YRDC, YWHAZ, ZBED4, ZC3H3, ZCWPW1, ZDHHC13, ZDHHC2, ZFAND6, ZFYVE27, ZHX2, ZMAT5, ZNF148, ZNF177, ZNF282, ZNF350, ZNF395, ZNF436, ZNF585A, ZNF624, ZNF675, ZNF787, ZNF789, ZNF827, ZNF846, ZNFX1, ZNG1A

Column: NIHMS882515-supplement-Supp_Table_4.xlsx-GSEA_Genesets_Analyzed-SUCLA2
Caption: to annotate differentially enriched biological pathways (Fig. 2b, c, Extended Data Fig. 4, and **Supplementary Table 4a–f**)
Genes (1120): AAK1, AASDHPPT, ABCF2, ABHD14B, ABHD16A, ABI1, ABL1, ABR, ACAA2, ACAD11, ACIN1, ACO2, ACOX1, ACOX3, ACSS2, ACTB, ACTR3, ACVR1B, ADAM10, ADAMTS15, ADAR, ADH5, ADI1, AFF1, AGBL3, AGER, AGRN, AHNAK2, AHSA1, AIFM2, AK1, AKAP11, AKAP12, AKR1A1, AKR1B1, ALCAM, ALDH2, AMFR, AMPD3, AMPH, ANP32A, ANP32B, AP1G2, AP2M1, AP2S1, AP3D1, AP3S2, AP5M1, APH1B, APOBEC3B, APOO, APP, APTX, AR, ARCN1, ARFGEF3, ARHGAP20, ARHGEF12, ARIH1, ARL6IP5, ARPC2, ARPP21, ARRB1, ARRDC4, ASF1A, ASNS, ASS1, ATF4, ATF6, ATF7IP, ATIC, ATOX1, ATP1B1, ATP2C1, ATP5F1D, ATP5MC1, ATP6AP2, ATP6V0A4, ATP6V0E2, ATP6V1B2, ATP6V1C1, ATP6V1H, ATP8A1, ATPSCKMT, ATXN1, B2M, B4GALNT1, BANP, BATF3, BBX, BCAS1, BCKDHA, BCKDK, BCL11A, BCL2, BECN1, BHLHE40, BID, BIK, BLCAP, BLTP3A, BMI1, BMP2, BOP1, BRAF, BRAP, BRD3, BRIX1, BTG1, BTG3, BUD31, C1D, C1GALT1, C1QBP, C2, C3orf38, C5, C5orf24, C6orf89, CA12, CA9, CAD, CADM1, CALCOCO1, CALM2, CALM3, CALU, CAMSAP1, CANT1, CAPG, CAPZB, CARD10, CASP7, CASP8AP2, CBX3, CC2D1A, CCNB1, CCND1, CCNE1, CCNG1, CCNG2, CCNH, CCNK, CCNT2, CCPG1, CD164, CD200, CD276, CD36, CD59, CD68, CD83, CDC27, CDC42EP4, CDC45, CDC6, CDH11, CDH13, CDK1, CDK4, CDK5RAP3, CDK6, CDKN1A, CDKN1B, CDKN2C, CDT1, CEBPD, CENPA, CENPB, CENPF, CENPI, CENPN, CENPU, CEP350, CEP76, CERS6, CFL1, CHAD, CHCHD10, CHD9, CHEK1, CHN2, CHRNB1, CHST12, CHST14, CHST2, CIC, CISH, CIT, CKS1B, CLASP1, CLDN7, CLIC4, CLK1, CLOCK, CMPK2, CMTM3, CMTR2, COL12A1, COL4A5, COL6A1, COMMD8, COPS7A, COPS8, COPZ2, COQ3, CORO1C, COTL1, COX11, COX15, COX5B, COX7A2, COX7C, COX8A, CPD, CPEB3, CRABP2, CRADD, CRB3, CREB5, CRIP2, CRYZ, CSF1, CSNK1E, CSPP1, CSRP2, CTDSPL, CTNND1, CTNS, CTTN, CUEDC2, CUL2, CUL7, CUTA, CXADR, CXCL16, CYB5B, CYB5R4, CYFIP1, CYTH2, DAB2, DAXX, DCK, DCT, DCUN1D4, DDB2, DDHD2, DDIT4, DDX11, DDX19B, DDX27, DDX52, DDX54, DENND10, DEPDC7, DESI2, DGKA, DGKE, DHCR24, DHFR, DHRS2, DHX16, DHX8, DIMT1, DISP3, DKK3, DLGAP5, DLST, DNAJC1, DNAJC5, DNAJC8, DOCK10, DOCK8, DPM3, DPYD, DPYSL3, DTYMK, DUS1L, DUSP2, DUSP22, DYNC1I1, DYNLL1, DYNLL2, E2F1, E4F1, ECD, ECT2, EDEM1, EEF2K, EFNB3, EFS, EGR1, EGR2, EHD1, EIF1B, EIF2B5, EIF2S2, EIF2S3, EIF4A2, ELAVL4, ELL2, ELMO1, ELOC, ELOVL1, ELOVL6, EMP1, EMP3, ENC1, EP300, EPOR, ERBB3, ERCC6, ERLIN2, ERO1A, ERO1B, ESPN, ETFDH, ETS1, ETS2, ETV6, EVL, EXOC4, EXOSC1, F5, FADS1, FAF1, FAHD2A, FAM110B, FAM13A, FAM169A, FANCC, FARP1, FAT1, FBLIM1, FBXO5, FBXW7, FES, FEZ2, FGF2, FGFR2, FGFR3, FKBP14, FKBP5, FLCN, FLNA, FN1, FOXD1, FOXO4, FRK, FUT4, FXYD5, FZD7, GAB2, GABARAP, GAL, GAS2L1, GATAD2A, GATAD2B, GATM, GBE1, GBP2, GCAT, GCDH, GCLM, GCNT1, GJA1, GK5, GLIS3, GLRB, GM2A, GNAI1, GNAQ, GNB1, GNB2, GNB3, GNG10, GNPAT, GOPC, GPAA1, GPD1L, GPM6B, GPR160, GPSM2, GRAMD4, GRHPR, GRIK2, GRK3, GRK5, GRN, GSE1, GSN, GSS, GSTM1, GSTP1, GSTT1, GTF2B, GTF2H1, GTF3C2, GTPBP2, H1-10, H2BC1, H2BC21, H3C2, HABP4, HACD3, HAS2, HBEGF, HCLS1, HDGF, HFE, HIF1A, HIPK3, HK1, HK2, HLA-A, HLA-DMA, HLA-E, HMGA1, HMGB3, HMMR, HNMT, HNRNPA1, HNRNPC, HNRNPM, HOXD10, HOXD8, HOXD9, HPS4, HRAS, HSD17B11, HSD17B4, HSF4, HSPA1A, HSPA4L, HSPA9, HSPBP1, HYLS1, ICE1, IDE, IDI1, IER2, IFI16, IFI30, IFIT2, IFNGR1, IFRD1, IFT25, IFT80, IKBKG, IL12A, IL13RA1, IL20RA, IL6ST, IL7R, ILF2, IMMT, IMPDH2, ING4, INHA, INIP, IPO7, IPO9, IQCE, IQGAP1, IREB2, IRF7, IRS2, ISCA1, ITGA7, ITGB3, ITPKB, JAG2, JAK1, JAK2, JAM3, JCAD, JUNB, JUND, JUP, KAT2B, KAT7, KCNJ3, KCNMB3, KDM5A, KIF1B, KIF2C, KIF3B, KIT, KLC1, KLC2, KLF13, KLF5, KLF9, KLHL22, KLHL27, KLHL7, KNSTRN, KPNA2, KRIT1, LAMA1, LAMA4, LAMTOR5, LAPTM5, LARGE1, LBH, LDHB, LDOC1, LGALS3, LGI2, LGR5, LHX2, LIFR, LIMA1, LIMD2, LIMK1, LIPA, LIPT1, LNPEP, LPAR1, LPAR4, LPCAT4, LPL, LPXN, LRIG1, LYN, LYSET, MAG, MALT1, MAML2, MAN1A2, MAN1C1, MAN2A2, MAN2B2, MAP2K1, MAP2K2, MAP2K4, MAP3K1, MAP3K20, MAPK13, MAPK7, MARK4, MATN2, MAX, MBP, MBTD1, MCEE, MCM2, MCM3, MCM6, MCUR1, MECOM, MECP2, MED1, MED11, MED15, MED17, MELK, METTL25B, MGLL, MGP, MICB, MINDY3, MITF, MKNK1, MLST8, MMP14, MMP16, MNAT1, MPP3, MRPL12, MRPL23, MRPL9, MRPS17, MSANTD3, MSH6, MSL2, MTA1, MTCP1, MTERF2, MTF2, MXD4, MYB, MYBL1, MYCBP, MYD88, MYO16, MYO5B, MYO6, MYO9B, N4BP2L1, NAA15, NAA25, NAA30, NACC2, NAE1, NAMPT, NANP, NATD1, NAV1, NAXD, NBL1, NCAM1, NCAPD3, NCEH1, NCK2, NCOA7, NCSTN, NDE1, NDRG1, NDUFA5, NDUFA7, NDUFA8, NDUFAF1, NDUFC1, NDUFS4, NDUFS6, NDUFS7, NDUFV1, NECTIN2, NETO2, NFAT5, NFIB, NFIL3, NFKB1, NFKBIE, NIT1, NKRF, NKTR, NLGN1, NLGN4X, NMD3, NMRK1, NOD1, NOLC1, NOP2, NOTCH2, NOVA1, NPNT, NPR3, NPTN, NQO1, NR2F1, NR2F2, NR3C1, NR4A2, NRCAM, NRIP1, NRP1, NSF, NT5C3A, NUCKS1, NUDT1, NUDT11, NUDT15, NUDT5, NUMA1, NUP133, NUP43, NUPR1, NUS1, OAZ2, OAZ3, OBSL1, ODF2, ODR4, OGFOD3, OGT, OLA1, OPA1, OSBPL3, OXA1L, OXCT1, OXSM, P2RX4, P2RX7, PABPC4, PAG1, PALLD, PARP1, PAX6, PC, PCBP1, PCLAF, PCLO, PCNT, PDCD5, PDCL, PDE4DIP, PDE8A, PDLIM1, PDLIM5, PDS5A, PDS5B, PDXDC1, PEA15, PEMT, PER1, PEX7, PFKL, PFKM, PFN2, PGCKA1, PHB1, PHGDH, PHLDA2, PI4KA, PIAS3, PIF1, PIGQ, PIK3CD, PIK3R1, PIM1, PINK1, PJA2, PKIA, PLA2G4A, PLCB4, PLEKHH1, PLIN2, PLK1, PLOD3, PLPPR2, PLRG1, PLSCR1, PLXNB1, PMAIP1, PMM1, PMP22, POLA1, POLH, POLR1C, POLR2E, POLR2H, POLR2I, POLR2K, POSTN, PPIB, PPM1E, PPM1M, PPP1R14B, PPP1R15A, PPP2CB, PPP2R1B, PPP2R3C, PPP2R5A, PPP3CC, PRAG1, PRDX2, PRDX3, PRDX4, PRELID3B, PRIM1, PRKAR2B, PRKCE, PRKCSH, PRMT5, PRMT6, PROCA1, PRR5, PRRC2B, PRUNE1, PSAP, PSEN2, PSMA1, PSMA3, PSMA6, PSMB2, PSMC1, PSMD1, PSMD12, PSMD13, PSMD6, PSMD9, PSME1, PSME4, PSMG1, PTK2B, PTPRF, PTPRJ, PTPRS, PTPRZ1, PTTG1, PTTG1IP, PURB, PUS7L, QSOX1, QSOX2, RAB18, RAB27A, RAB2A, RAB31, RAB3A, RAB3B, RAB5A, RABL2B, RACGAP1, RAD50, RAD51, RAD54B, RAD9A, RALY, RAN, RANBP1, RANBP6, RAPGEF4, RASA1, RASGRP3, RASSF4, RBBP4, RBM10, RBM14, RBM38, RERE, RFC4, RFX3, RGMB, RHEB, RHOB, RHOT1, RIOX2, RIPK1, RIPK2, RNASE1, RNASE4, RND1, RNF138, RO60, ROMO1, RPA2, RPL18A, RPL34, RPL35, RPL37, RPL41, RPN2, RPS15, RPS15A, RPS26, RPS27A, RPS28, RPS6KA3, RPS6KA4, RPS6KB2, RPS9, RRM2, RSF1, RSRP1, RUVBL1, S100A1, S100A4, S100A6, SAP30, SAR1A, SASS6, SBNO2, SCAMP5, SCAP, SCARA3, SCD, SCFD1, SDC1, SDF2, SDHAF3, SEC14L5, SEC22A, SEC23A, SEC24D, SEC61G, SEH1L, SEL1L3, SELENBP1, SELENOP, SEMA4F, SEMA5A, SEMA6A, SEMA6D, SEPHS2, SERINC3, SERP1, SERPINA3, SERPINB6, SERPINH1, SERPINI1, SERTAD1, SF3A1, SFPQ, SFXN4, SGSH, SH3BGRL, SH3BGRL2, SH3BP4, SH3KBP1, SIAH1, SIAH2, SIN3A, SKA2, SLC16A2, SLC16A9, SLC17A9, SLC19A2, SLC1A3, SLC25A3, SLC25A35, SLC25A46, SLC27A2, SLC29A1, SLC29A2, SLC2A6, SLC3A2, SLC40A1, SLC43A3, SLC47A1, SLC49A4, SLC4A11, SLF2, SLMAP, SLPI, SMAD3, SMAGP, SMC1A, SMC3, SMCO4, SMOX, SMPDL3A, SMS, SMYD2, SNAPC5, SND1, SNRK, SNRPD1, SNRPD3, SOAT1, SOD3, SORBS3, SORD, SORL1, SOX5, SPART, SPATA33, SPHK1, SPON2, SPOP, SPTSSA, SQLE, SRCAP, SRI, SRRD, SRRM2, SRSF1, SRSF10, SRSF6, SRSF7, SSR4, ST6GALNAC4, STAM, STARD13, STARD7, STAT5B, STAU1, STC1, STK11, STK17A, STK24, STT3B, STUB1, SUMO4, SUPT5H, SYDE1, SYT11, TACO1, TADA3, TAF1, TAF1L, TAF6, TAF9, TAGLN, TAMALIN, TAOK3, TAPBP, TBL1X, TCF7, TCIRG1, TCP1, TCP11L2, TEAD1, TENT5A, TERT, TESK2, TEX9, TFCP2L1, TFDP2, TGFB2, TGIF1, THOP1, TIPIN, TK1, TLE4, TLR2, TM7SF2, TM7SF3, TMBIM6, TMEM100, TMEM109, TMEM123, TMEM161A, TMEM181, TMEM248, TMEM51, TMEM53, TMEM97, TMEM9B, TNFRSF10B, TNFSF13, TNIP1, TNK2, TOP2B, TOX, TP53, TPM1, TPR, TRAF1, TRAF2, TRAF3, TRAF3IP2, TRAM2, TRAPPC14, TRAT1, TREX1, TRIAP1, TRIM23, TRIM3, TRIP13, TRMT11, TRMT61A, TRPM2, TSC2, TSC22D1, TSNAX, TSPAN7, TTC12, TTC17, TUBA4A, TUBB2A, TUBB3, TUBB6, TWF1, TXNL4A, TYMP, TYRP1, TYSND1, U2AF1, UBA3, UBA6, UBAC2, UBE2B, UCK2, UPF3A, UQCRC1, USP14, USP21, USP25, USP45, USP6NL, USP7, UTP20, UTP4, VAMP8, VASH1, VCL, VEGFA, VIM, VPS54, VRK1, VSIG10, VTA1, WDR46, WDR62, WDR76, WEE1, WIPF2, WWTR1, XBP1, XRN2, XYLT1, YAF2, YBX3, YRDC, YWHAB, YWHAG, YWHAZ, ZBTB18, ZC3H15, ZCCHC3, ZCCHC4, ZDHHC11, ZDHHC13, ZDHHC14, ZFC3H1, ZFP36, ZFYVE9, ZMAT3, ZNF146, ZNF148, ZNF174, ZNF212, ZNF217, ZNF226, ZNF253, ZNF280D, ZNF317, ZNF345, ZNF45, ZNF503, ZNF532, ZNF536, ZNF548, ZNF584, ZNF593, ZNF853, ZWINT
